Paper: PMC6345051
Gene lists read by software from the paper's tables and supplementary files (Rummagene). Names were converted to human gene symbols, whatever the organism studied; row order is not kept.

Column: 13567_2019_622_MOESM3_ESM.xlsx-Sheet1-Gene_symbol
Caption: of raw reads (± 4.05%, SD) were uniquely mapped to the ovine genome assembly (Oar_v**3**)  Additional file 3. Differentially expressed genes (DEGs) between the Resistant and Susceptible lines in the TSF flock. Genes with significantly different abundance between the Resistant and Susceptible lines in response to a primary Haemonchus contortus infection in the Trichostrongylus Selection Flock (TSF) at a False Discovery Rate (FDR) < 0.05%
Genes (659): A2M, ABL1, ACKR3, ACSM1, ACTA1, ACTN1, ADAMDEC1, ADAMTSL1, ADAR, ADGRB2, ADGRE5, ADGRF4, ADIG, ADIPOQ, ADRA2A, ADRB3, AGXT, AK4, AKAP12, AKR7A2, ALB, ALCAM, ALDH1A3, ALDH1L2, ANGPTL2, ANK2, ANKHD1, ANKRD24, ANKS4B, ANO1, ANOS1, ANTXR2, ANXA1, ANXA3, ANXA8, AP1S2, APBB1IP, APOBEC1, AQP1, AQP5, AQP7, AREG, ARHGDIG, ARHGEF28, ASB2, ASGR2, ASNS, ATF3, ATP1A2, ATP2A3, ATP2B2, ATP2B3, ATP2B4, AURKC, AXL, B3GNT3, B3GNT7, BAG2, BANK1, BARX1, BATF2, BCO1, BDKRB2, BGN, BOC, BPIFB1, BST2, C11orf24, C1QA, C1QB, C1QC, C1QL1, C1QTNF1, C1QTNF3, C1R, C1S, C1orf198, CA14, CA9, CADM1, CALD1, CAMK2G, CAND2, CAP2, CARTPT, CASQ1, CAV1, CAVIN1, CAVIN2, CCDC136, CCDC190, CCDC69, CCK, CCL14, CCL20, CCL25, CCL5, CCN1, CCN2, CCN4, CCND2, CD14, CD177, CD274, CD3E, CD44, CD8A, CD8B, CD9, CDC42EP3, CDH11, CDH13, CDH16, CDH17, CDKN1A, CDON, CDR2L, CFI, CGAS, CHAC1, CHL1, CHRDL2, CHST15, CHST9, CIDEC, CILP, CLDN11, CLDN2, CLDN23, CLDN3, CLDN4, CLEC10A, CLGN, CLIP2, CLMP, CLPS, CMPK2, CMTR2, CNN1, CNTNAP1, COL12A1, COL14A1, COL3A1, COL4A1, COL4A2, COL4A4, COL6A2, COL6A3, COL8A1, CORO1C, CPXM2, CRISPLD2, CRLF1, CRYAB, CSF3R, CSGALNACT1, CSPG4, CSRNP1, CUX2, CXCL10, CXCL14, CYFIP2, CYSLTR2, DAAM2, DACT3, DCHS1, DCN, DCUN1D4, DES, DGAT2, DGKG, DHX58, DKK3, DLG2, DLGAP4, DNAJA4, DNAJB5, DPP4, DPYSL2, DPYSL3, DSCAML1, DTX3L, DUSP1, DUSP4, DUSP6, EDN3, EFNB2, EGLN3, EHD2, EIF2AK2, EMILIN1, EML1, EMP1, EMP2, ENAH, ENDOD1, ENO4, ENPEP, ENTPD1, ENTPD3, EPB41L3, EPHA2, EPOR, EPS8L3, EPSTI1, ESRRG, EVC, F2RL1, FABP4, FAIM2, FAM107B, FAM149A, FAM3B, FBLN1, FBN2, FBP2, FBXL7, FBXO32, FCGBP, FCGR3A, FERMT2, FFAR4, FGF10, FGF21, FGF7, FGF9, FGFBP1, FGG, FGL2, FILIP1, FILIP1L, FLNA, FLNB, FLNC, FN1, FNBP1, FNDC1, FOS, FOSB, FOXC1, FOXO1, FRMD5, FSTL3, FURIN, GALNT15, GAS7, GAST, GBA3, GBP1, GBP2, GBP4, GBP5, GBP6, GCAT, GDF10, GDF15, GEM, GFRA1, GJA1, GJA9, GLP2R, GOLIM4, GPC3, GPC6, GPT2, GRB10, GRB14, GRHL3, GRIA3, GRK5, GSTA1, GSTM3, GUCY1B1, GYG1, GZMA, GZMB, H2BC21, HAND2, HERC6, HES4, HKDC1, HLA-E, HMCN1, HMCN2, HMGCS1, HP, HSH2D, HSPA6, HSPB6, HSPB8, HSPG2, HTRA1, ICAM1, IDO1, IER5, IFI44, IFI44L, IFI6, IFIH1, IFIT1, IFIT2, IFIT3, IFIT5, IFITM1, IFITM3, IGSF21, IL15RA, IL20RA, IL22RA1, IRAG1, IRAK2, IRF1, ISG15, ISG20, ISL2, ISLR, ITGA1, ITGA3, ITGA5, ITGA9, ITIH5, JAM3, JCAD, JUN, KCNJ3, KCNK15, KCNK16, KCNK2, KCNMA1, KCNMB1, KCNMB4, KERA, KIAA1671, KIRREL1, KLF2, KLHL25, KRT20, KRT35, LAMA3, LAMC1, LAPTM5, LBH, LDB3, LEP, LGALS3BP, LGALS7, LGALS7B, LGALS9, LIMS2, LIN37, LINGO1, LIPE, LIPG, LMNA, LMO7, LPIN1, LPL, LRRC10B, LRRC72, LSAMP, LTBP4, LUM, LY6E, MALL, MAMDC2, MAOA, MAP1A, MAP2K3, MAP3K20, MAP7D1, MAPRE2, MAT1A, MATN2, MCFD2, MCOLN2, MCTP2, MDK, MEDAG, MEIS1, MEIS2, MEOX2, MFAP4, MFAP5, MGAM2, MICAL2, MIOX, MISP, MMD, MMP14, MMP28, MMRN1, MN1, MOB3B, MPZ, MRGPRF, MSMB, MSRB3, MSX2, MTCL1, MTTP, MUC13, MUSTN1, MX1, MX2, MXD1, MYADM, MYH15, MYL9, MYLK, MYO1C, MYO7A, MYOC, MYOCD, MYOM1, NACC2, NCAM1, NCS1, NEURL3, NGB, NHSL1, NIBAN1, NID1, NID2, NKX6-3, NLRC5, NOCT, NPM1, NPTX1, NR2F1, NT5C3A, NUDT4, NUPR1, NXPH1, OAF, OAS2, OSMR, P3H2, PALLD, PALM, PANX1, PARM1, PARP12, PARP14, PARP9, PARVA, PCDHGC5, PCK1, PCP4, PCSK2, PCSK5, PDE10A, PDE2A, PDIA2, PDLIM3, PDZD2, PDZRN4, PENK, PF4, PFN1, PFN2, PGM5, PHF24, PIK3R3, PKD2, PKIB, PLEKHO1, PLIN1, PLN, PLOD2, PLS1, PLSCR1, PM20D2, PMAIP1, PML, PODN, POPDC2, PPARD, PPP1R14A, PPP1R1A, PPP1R1B, PPP2R2C, PRELP, PRKCB, PRKD1, PRKG1, PROM1, PRR15, PRUNE2, PSAT1, PSMB10, PSMF1, PTCHD1, PTGIS, PTGS1, PTGS2, PTK2B, PTPRS, PYCR1, QPCT, RAB11FIP2, RAB27A, RAI2, RALGDS, RASL10B, RASL12, RBM24, RBM38, RBPMS2, RERG, RESP18, RGMA, RGMB, RGS1, RGS11, RGS4, RHBDL2, RHOB, RHOD, RHOJ, RND3, RNF150, RNF213, RPL22L1, RSAD2, RTP4, SACK1D, SAMD4A, SAMD9, SCHIP1, SCN9A, SCRG1, SCTR, SCUBE2, SEPTIN3, SERINC2, SERPINB5, SERPINE1, SERPINE2, SERPINF1, SETD7, SFN, SFRP1, SFRP5, SFXN2, SH3RF3, SIX2, SLC12A2, SLC16A10, SLC1A5, SLC22A17, SLC2A4, SLC35C1, SLC43A2, SLC6A17, SLC6A8, SLCO3A1, SLURP1, SMTN, SMYD1, SOCS3, SOD3, SORBS1, SOSTDC1, SOX10, SP100, SPARC, SPARCL1, SPATS2L, SPDEF, SPP1, SPSB1, SRF, SRPX2, SSC4D, SSPN, SST, SSTR1, STAT2, STAT4, STC1, STMN2, STON1, STUM, SVIL, SYNE1, SYNJ2, SYNM, SYNPO2, SYT11, SYTL3, TACR1, TACSTD2, TEAD3, TENT5A, TENT5B, TF, TFPI2, TGFB1I1, TGFBI, THBS1, THBS3, THBS4, TMC5, TMEM59L, TMT1A, TMTC1, TNC, TNFAIP6, TNFRSF19, TNFRSF1A, TNFRSF1B, TNFRSF21, TNFSF10, TNS1, TP53INP1, TPD52L1, TPPP3, TRARG1, TRIM21, TRIM26, TRIM38, TRIM40, TRIM5, TRPC4, TRPS1, TSKU, TSPAN2, UBD, UCHL1, UGT2A1, UGT2B4, UQCRQ, USP18, VAT1L, VGLL3, VIL1, VIM, VIT, VNN2, VOPP1, VWF, WARS1, WASF3, WFDC1, WFDC2, WFIKKN2, WFS1, WIPF1, WWTR1, XAF1, ZBP1, ZBTB7C, ZCCHC24, ZDHHC2, ZEB1, ZFP36, ZNF135, ZNFX1, ZYX

Column: 13567_2019_622_MOESM5_ESM.xlsx-Sheet1-Gene_symbol
Caption: In this study, approximately 76.40% of raw reads (± 4.0**5**)  Additional file 5. DEGs between the two lines in the HSF flock in response to a tertiary infection. Genes with significantly different abundance between the Resistant and Susceptible lines in response to a Haemonchus contortus tertiary infection in the Haemonchus Selection Flock (HSF) at a False Discovery Rate (FDR) < 0.05%
Genes (13): ADAMTS4, ARID5A, CCL19, FGG, IDO1, IFIT1, MRPL41, RPL37A, RRAD, SERPINB2, TFF3, WFDC2, ZNF518A

Column: 13567_2019_622_MOESM6_ESM.xlsx-Sheet1-Gene_symbol
Caption: In this study, approximately 7**6**  Additional file 6. DEGs between the two lines in the TSF flock in response to a tertiary infection. Genes with significantly different abundance between the Resistant and Susceptible lines in response to a Haemonchus contortus tertiary infection in the Trichostrongylus Selection Flock (TSF) at a False Discovery Rate (FDR) < 0.05%
Genes (27): ADH1C, ADIPOQ, ALDH1L2, BOLA3, CAPN6, CHPF2, COX7A2, CXCL8, CYP11A1, DNAJC22, GABRE, HNRNPF, HSPB6, IGFBP2, MRGPRF, MYOC, MYOM1, PDE6H, PSAT1, RPS27, SEC61B, SERPINA1, SIM2, THBS4, TPPP3, TRIB3, TRPV2

Column: 13567_2019_622_MOESM9_ESM.xlsx-277_unique_DEGs_by_STAR-Gene_Symbol
Caption: genes that displayed a significantly different abundance in one or more comparisons (Additional file **9**)  Additional file 9. 277 unique differentially expressed genes detected using the STAR-EdgeR pipeline. 185 of the 277 genes, approximately, 67% of the all DEGs identified by the STAR pipeline are also detected using the same stringency cutoff by the Tophat2-Cufflink-Cuffdiff pipeline
Genes (206): ACSM1, ADGRB2, ADGRE5, ADIPOQ, ADRA2A, AHCY, AKR7A2, ALCAM, ALDH1L2, ANGPTL2, APOBEC1, AQP1, AREG, ARID5A, ASB2, ASNS, ATP2B3, B2M, B3GNT3, B3GNT7, BANK1, BDNF, BPIFB1, BST2, C1QTNF3, CCDC190, CCDC7, CCK, CCKAR, CCL25, CD177, CD274, CD8B, CDC42EP3, CDH11, CDH26, CELA1, CFB, CHAC1, CILP, CLDN11, CLDN23, CLDN3, CLDN4, CLEC4F, CLPS, CMPK2, COL4A2, COL8A1, CPXM2, CRLF1, CSTB, CXCL14, CXCL9, CYP2F1, DCAF4, DHX58, DPPA3, EGLN3, EMP1, EPS8L1, EPS8L3, EPSTI1, EYA4, FBLN1, FBP2, FGF21, FGFBP1, FLNC, FMOD, FN1, FNDC1, FOSB, FOXS1, FTL, GALNT15, GAST, GBP1, GBP5, GBP6, GDF15, GRID1, GZMB, HERC6, HMCN1, HMCN2, HSH2D, HSPB6, IDO1, IFI44, IFI44L, IFIH1, IFIT1, IFIT2, IFIT3, IFIT5, IFITM1, IFITM3, IFNG, IL15RA, IL22RA1, INHBE, IRF1, IRF7, IRF9, ISG15, ISG20, ITLN1, KRT12, LBH, LGALS3BP, LIPG, LOXL2, LRRC10B, LRRC4C, LTF, MAP1A, MAT1A, MISP, MMD, MN1, MOB3B, MT1X, MX1, MX2, MYADM, MYLK, MYOC, MYOM1, NEXN, NLRC5, NT5C3A, NUPR1, OAS2, OLFML2B, OTOP3, P3H2, PARP12, PARP14, PARP9, PCSK2, PDCD1, PDIA2, PFN2, PLAC8, PLSCR1, PML, PODN, PRRT1, PSAT1, PSMB8, PSMB9, PTGS1, PTGS2, PYCR1, QPCT, RBM38, RBPMS2, RGS4, RHOF, RIGI, RNF213, RPS28, RSAD2, RTP3, RTP4, RYR3, SACK1D, SCTR, SCUBE2, SERPINA1, SERPINE3, SLC34A3, SLCO3A1, SLURP1, SOSTDC1, SSC4D, SST, STAT4, SULF1, SYNPO2, TACR1, TACSTD2, TAP1, TAP2, TENM1, TFF3, TGFBI, THBS4, TMOD1, TNC, TNMD, TPPP3, TREX1, TRPC4, UBA7, USP18, VAT1L, VNN2, WARS1, XAF1, ZBP1, ZDHHC2, ZFHX4, ZNFX1, ZYX

Column: 13567_2019_622_MOESM9_ESM.xlsx-185_DEGs_by_both_pipelines-Gene_symbol
Genes (160): ACSM1, ADGRB2, ADGRE5, ADIPOQ, ADRA2A, AKR7A2, ALCAM, ALDH1L2, ANGPTL2, APOBEC1, AQP1, AREG, ARID5A, ASB2, ASNS, ATP2B3, B3GNT3, B3GNT7, BANK1, BPIFB1, BST2, C1QTNF3, CCDC190, CCK, CCL25, CD177, CD274, CD8B, CDC42EP3, CDH11, CDH26, CELA1, CHAC1, CILP, CLDN11, CLDN23, CLDN3, CLDN4, CLEC4F, CLPS, CMPK2, COL4A2, COL8A1, CPXM2, CRLF1, CXCL14, DHX58, EGLN3, EMP1, EPS8L3, EPSTI1, FBLN1, FBP2, FGF21, FGFBP1, FLNC, FN1, FNDC1, FOSB, GALNT15, GAST, GBP1, GBP5, GBP6, GDF15, GZMB, HERC6, HMCN1, HMCN2, HSH2D, HSPB6, IDO1, IFI44, IFI44L, IFIH1, IFIT1, IFIT2, IFIT3, IFIT5, IFITM1, IFITM3, IL15RA, IL22RA1, IRF1, ISG15, ISG20, KLF2, LBH, LGALS3BP, LGALS7, LGALS7B, LGALS9, LIPG, LRRC10B, MAP1A, MAT1A, MISP, MMD, MN1, MOB3B, MX1, MX2, MYADM, MYLK, MYOC, MYOM1, NLRC5, NT5C3A, NUPR1, OAS2, P3H2, PARP12, PARP14, PARP9, PCSK2, PDIA2, PFN2, PLSCR1, PML, PODN, PSAT1, PTGS1, PTGS2, PYCR1, QPCT, RBM38, RBPMS2, RGS4, RNF213, RSAD2, RTP4, SACK1D, SCTR, SCUBE2, SERPINA1, SLCO3A1, SLURP1, SOSTDC1, SSC4D, SST, STAT4, SYNPO2, TACR1, TACSTD2, TFF3, TGFBI, THBS4, TNC, TPPP3, TRPC4, UBD, USP18, VAT1L, VNN2, WARS1, XAF1, ZBP1, ZDHHC2, ZNFX1, ZYX

Column: 13567_2019_622_MOESM4_ESM.xlsx-Sheet1-Gene_symbol
Caption: In this study, approximately 76.**4**  Additional file 4. DEGs between the Resistant and Susceptible lines in the HSF flock. Genes with significantly different abundance between the Resistant and Susceptible lines in response to a primary Haemonchus contortus infection in the Haemonchus Selection Flock (HSF) at a False Discovery Rate (FDR) < 0.05%
Genes (109): AGTR1, ALPL, APOL3, ATP5ME, ATP6V1B1, BST2, BTG2, C7, CACNA1E, CCL19, CCL22, CD19, CD22, CD79A, CD79B, CDH26, CDON, CELA1, CFHR5, CFI, CHRDL2, CHRM2, CLCA1, CLCA4, CLEC4F, CR2, CRISPLD1, CTTNBP2, CXCL13, CYCS, CYP11A1, CYP1A1, DAAM2, DUOX2, DUSP2, EGR1, EGR3, EPHA2, EPSTI1, FCER2, FCGBP, FCMR, FCRL1, FGA, FGG, FOS, GCNT3, GEM, GJA1, GPT2, GSTA1, GSTM4, HAND2, HOXC5, HS6ST3, HSPA6, ID1, IFIT1, IFIT2, IKZF1, IRF4, ITGA8, JCHAIN, KCNJ8, KCNMB1, LARGE1, LGALS3, LTB, MADCAM1, MAOA, MMP1, MMP13, MRAP2, MRPS15, MS4A1, MSLN, NEUROD4, NPHS1, NR4A1, OLFM4, PDIA2, PDZK1IP1, PDZRN4, POU2AF1, PRR15, RCAN1, RHOJ, RTP4, S100A4, SETD7, SGK1, SH3BGR, SLC25A5, SLC27A6, SMYD1, SREBF1, SRXN1, STON1, TACR1, TFF3, TIGIT, TNFRSF13C, TNFSF10, TRIB1, TUBA4A, VILL, VWA5B2, WFDC2, WFIKKN2

Column: 13567_2019_Article_622.nxml--Symbol
Caption: signaling, TNF signaling, cell adhesion molecules, focal adhesion (Table 3), and ECM-receptor interaction (Table **4**)  The genes related to the extracellular matrix (ECM)-receptor interaction pathway significantly enriched in the resistant line of the Trichostrongylus selection flock (TSF) in response to a primary Haemonchus contortus infectionCD44COL3A1COL4A1COL4A4COL6A3FN1HSPG2ITGA1ITGA3ITGA5ITGA9LAMA3LAMC1SPP1TNCTHBS1THBS3THBS4VWF
Genes (19): CD44, COL3A1, COL4A1, COL4A4, COL6A3, FN1, HSPG2, ITGA1, ITGA3, ITGA5, ITGA9, LAMA3, LAMC1, SPP1, THBS1, THBS3, THBS4, TNC, VWF

Column: 13567_2019_622_MOESM7_ESM.xlsx-Sheet1-Symbol
Caption: the genes significantly impacted by infection in both flocks are extracellular exosome-related (Additional file **7**)  Additional file 7. Extracellular Exosome related genes significantly enriched in both flocks in response to Haemonchus contortus infections
Genes (150): A2M, ACSM1, ACTA1, ACTN1, ADGRE5, ADIPOQ, ALB, ALCAM, ALDH1A3, ALDH1L2, ALPL, ANGPTL2, ANXA1, ANXA3, AQP5, ATP2B2, ATP6V1B1, AXL, BGN, BPIFB1, BTG2, C1QA, C1QB, C1S, C7, CADM1, CD14, CD19, CD22, CD274, CD44, CD79B, CD9, CDH11, CDH13, CDH16, CFI, CHL1, CILP, CLCA4, CLDN11, CLDN2, CLDN3, CLMP, CLPS, COL12A1, COL14A1, COL6A3, COL8A1, CR2, CRISPLD1, CRISPLD2, CRYAB, CSPG4, CUX2, CYFIP2, DAAM2, DPP4, EHD2, ENDOD1, ENPEP, FABP4, FAM3B, FBLN1, FBP2, FCER2, FGA, FGF9, FGG, FGL2, FLNA, FLNB, FN1, FURIN, GCNT3, GDF15, GJA1, GPC3, GSTM3, GYG1, H2BC21, HMCN1, HSPA6, HTRA1, IGFBP2, ISLR, ITGA1, ITGA3, JCHAIN, KCNMA1, KIRREL1, KRT35, LAMA3, LAMC1, LGALS3, LGALS3BP, LPL, LTBP4, LUM, MIOX, MRGPRF, MS4A1, MUC13, MYLK, MYO1C, MYOC, NID1, NID2, NPHS1, OLFM4, PCK1, PDZK1IP1, PKD2, PLOD2, PLS1, PM20D2, PRELP, PRKCB, PROM1, PSAT1, PTGS1, QPCT, RAB27A, RHOB, RHOJ, RND3, SERINC2, SERPINA1, SERPINB5, SERPINE1, SERPINF1, SFN, SFRP1, SLC12A2, SLURP1, SOD3, SPARCL1, SPP1, TACSTD2, TGFBI, THBS4, TMC5, TNFSF10, TPPP3, TUBA4A, UCHL1, VIL1, VIM, VWF, WARS1

Column: 13567_2019_622_MOESM10_ESM.xlsx-Isoform_HRI_vs_HSI-gene
Caption: S lines of both flocks in response to the innate infection protocol (Additional file **10**)  Additional file 10. Significant transcript isoforms between resistant and susceptible lines in response to Haemonchus contortus infection. These isoforms were detected using the TopHat2-Cuffdiff pipeline
Genes (31): ALPL, BTG2, C7, CCL19, CCL22, CD79A, CDON, CFI, CLCA1, CXCL13, CYP11A1, DUSP2, FGG, GCNT3, HSPA6, IFIT1, IFIT2, JCHAIN, KCNJ8, LGALS3, MAOA, MMP13, NR4A1, PDZK1IP1, PRR15, RCAN1, TACR1, TFF3, TNFRSF13C, TNFSF10, WFDC2

Column: 13567_2019_622_MOESM10_ESM.xlsx-Isoform_TRI_vs_TSI-gene
Genes (251): A2M, ACTA1, ADAMDEC1, ADAMTSL1, ADAR, ADIG, ADIPOQ, ADRA2A, AHNAK2, AKAP12, ALB, ALDH1L2, ANOS1, AQP5, ATF3, ATP2B3, B3GNT7, BAG2, BCL2L15, BGN, C1QB, C1QC, C1QTNF1, C1orf21, CAND2, CASQ1, CAVIN1, CAVIN2, CCK, CCL14, CCL5, CCN1, CCN2, CCND2, CD8A, CD9, CDH11, CDH16, CDKN1A, CDON, CHRDL2, CIDEC, CILP, CLDN11, CLDN2, CLDN23, CLDN4, CLGN, CLPS, CNN1, CNTNAP1, COL12A1, COL3A1, COL4A2, COL4A4, COL6A3, COL8A1, CRYAB, CSRNP1, CUX2, CXCL10, CXCL14, CYFIP2, DHX58, DKK3, DPP4, DPYSL2, DPYSL3, DTX3L, EFNB2, EGLN3, EIF2AK2, ENDOD1, EPSTI1, F2RL1, FABP4, FBLN1, FBN2, FBP2, FBXO32, FFAR4, FGF10, FGG, FGL2, FILIP1, FLNC, FN1, FOS, FOSB, FSTL3, GALNT15, GAS7, GAST, GBA3, GDF15, GEM, GFRA1, GLP2R, GPT2, GUCY1B1, GYG1, HSPA6, HSPB6, HSPB8, HTRA1, IDO1, IFI44, IFI6, IFIH1, IFIT1, IFIT2, IFIT3, IFIT5, IL22RA1, IRAK2, IRF1, ISG15, ITGA9, ITIH5, JPH2, JUN, KCNK2, KLHL25, KRT20, KRT35, LAMA3, LBH, LGALS3BP, LIMS2, LIN37, LIPG, LPIN1, LPL, LRRC10B, LTBP4, LY6E, MALL, MAOA, MGAM2, MSMB, MSX2, MTTP, MUC13, MX1, MX2, MXD1, MYLK, MYO1C, MYOC, MYOCD, MYOM1, NIBAN1, NID2, NPTX1, NT5C3A, P3H2, PALLD, PARM1, PCP4, PCSK2, PDIA2, PDLIM3, PDZRN4, PHF24, PLEKHO1, PLN, PLOD2, PMAIP1, PODN, PPP1R1B, PRELP, PRR15, PSAT1, PSMB10, PTCHD1, PTGIS, PTGS1, PTGS2, PYCR1, RAB27A, RASL10B, RBM24, RBPMS2, RGMA, RGS4, RHBDL2, RHOD, RHOJ, RND3, RNF213, RSAD2, SACK1D, SAMD4A, SAMD9, SCRG1, SCUBE2, SERINC2, SERPINE1, SERPINE2, SETD7, SFN, SFRP5, SIX2, SLC2A4, SLCO3A1, SLITRK5, SLURP1, SOSTDC1, SOX10, SPSB1, SRPX2, SST, SSTR1, STC1, SULF1, SYNE1, SYNM, SYNPO2, SYT11, TACR1, TACSTD2, TAPBP, TENT5B, TF, TFPI2, TGFBI, THBS1, THBS4, TMTC1, TNC, TNFAIP6, TNFRSF1B, TPPP3, TRARG1, TRPS1, TSKU, UCHL1, VAT1L, VGLL3, VIM, WARS1, WFDC2, WFIKKN2, WIPF1, XAF1, ZBP1, ZBTB7C, ZDHHC2, ZFP36, ZNFX1, ZYX

Column: 13567_2019_622_MOESM1_ESM.xlsx-Additional_file_1-Additional_file_1_Primer_sequences_for_qPCR_validation_in_this_study
Caption: The relative expression of **1**  Additional file 1. Primer sequences used for qPCR validation
Genes (11): ALDH1L2, CCL19, CFI, CXCL13, IFIT1, IL22RA1, LPL, MMP1, MMP13, TFF2, TFF3
